Paper: PMC4891345
Source: Rummagene, which extracts columns of genes from supplementary tables. Genes are given as human symbols even where the study used another organism, and not in the table's order.

Column: fnagi-08-00126.nxml--PD_locus
Caption: Table **1**  Parkinson’s disease (PD) involved genes identified in cancerPARK1/PARK4PARK2PARK5PARK6PARK7PARK8
Genes (5): UCHL1, PARK7, PINK1, LRRK2, PRKN
